Gene lists read by software from the paper's tables and supplementary files (Rummagene). Names were converted to human gene symbols, whatever the organism studied; row order is not kept.

Genes (7): OTUB1 OTUD1 OTUD3 STAMBP USP21 YOD1 ZRANB1
Column: CBIC-17-816.nxml--DUB
Caption: from three different DUB families; each was shown to display a distinct specificity (Table **1**)  Kinetic characterization of DUBs that are used in Ub chain restriction analysis7 for the diUb FRET pairs 17 a–g.[a]AMSHAMSH*[b]CezanneOTUB1OTUB1*[b]OTUD1OTUD3TRABIDOTUD2vOTUUSP21

Paper: PMC4922411
